Source: Rummagene, which extracts columns of genes from supplementary tables. Genes are given as human symbols even where the study used another organism, and not in the table's order.

Genes (5): C1QL3 C1QTNF1 C1QTNF12 C1QTNF3 C1QTNF9
Column: 11883_2020_Article_840.nxml--Unnamed_0
Caption: of CAD by regulating immuno-inflammation, glucose and lipid metabolism, and vascular endothelial function. (Table **1**)  Summary of CTRP and their potential mechanism on CADCTRP1CTRP3CTRP5CTRP9CTRP12CTRP13

Paper: PMC7256102
